Source: Rummagene, which extracts columns of genes from supplementary tables. Genes are given as human symbols even where the study used another organism, and not in the table's order.

Genes (1237): GCH1, HEXIM1, SRCAP, PODXL, SLC66A3, DUSP14, COL7A1, ASNS, PTP4A1, CSF2, CHURC1, RPS6KA5, CXCL3, IRX3, ANXA9, DUSP7, PBRM1, EFR3A, CTH, UBE2K, SLC2A14, SNAP29, SLC43A3, AKAP12, GLIPR1, DLX2, NFKBIA, PCLO, ZC3H12C, PJA2, ZNF555, SMARCA2, RNF141, TNF, IDS, CLDN1, F2R, SPACA6, WWTR1, PSAT1, RAB5C, ETFDH, ERI3, TP53, CCN1, SRSF3, GALNT7, MECP2, SOX12, C2orf76, PNISR, ATP11C, SCAF11, TM9SF3, ERBB3, DDX39B, SEMA7A, SNAI2, DSC2, NNMT, RAB40C, RBM28, ARFIP2, JAG1, SRSF6, CDKN2C, PROS1, TRIM52, COXFA4L3, FAM171B, RNF216, TOMM34, SKIL, FANK1, SPRY4, RIPOR2, CDCA5, GDAP1, H2AC17, SMAD4, TNIP1, SSBP2, MAP3K6, CCND3, LGALSL, RFLNB, HNRNPA0, TRIM38, PLA2G12A, CDA, DDIAS, IGF1R, CCNL1, SEMA3C, GNAQ, TYW1B, TIFA, PPP2R5E, ITGAV, MMP13, LUC7L3, SIGMAR1, GBE1, GPT2, AP1S1, DNMBP, SIK2, BMPR2, STX1A, SETX, FABP5, LARP1, LANCL1, SH3GLB2, SEC62, STS, CALB2, TSPAN2, SAA2, AFF4, IL6, MAU2, ADRB2, RASSF8, HNRNPDL, RRAD, MRE11, HLA-DMA, POMZP3, ATOSA, TRERF1, CCNG2, SPAG1, IL6ST, MATCAP2, MDFIC, ZNF652, ODC1, SMAD5, FGFR3, MIIP, TRAF2, CAV2, HLA-DQA1, PTX3, PDSS2, WNT3, KLF6, AUH, ALDH6A1, ECE1, ATF3, KLHL27, MXI1, LPCAT2, PRKCA, ETV5, CGB2, SLC39A9, ARB2A, PCCA, CS, NFKB1, PCGF1, KALRN, TJP1, LIF, TRPS1, PPARD, FAM117B, ARHGAP29, NGF, FRMD6, VEGFA, SLC16A6, PCBP2, ETS1, SCAMP1, PRKAB2, TCAF2, SNX30, FERMT1, RAB30, SGK1, CNOT6, BAGE5, TFAP2A, HDAC9, KDM5A, TMEM163, LRRC61, PYCR2, PPM1A, CLTB, ARMC9, TRIM34, PKM, APOL6, SMARCD3, RHOF, AGO4, PDE4A, HOPX, SIK3, RBM4, FKBP1A, TAF1A, POM121C, CST3, SCEL, PTGR3, SLC25A25, EHD4, ZNF282, RRP15, TMEM184C, LOX, LEMD1, MAP1B, ATAD3A, HEATR4, CHPF, MAP2K3, PRPF40A, NFKBIB, IER5L, G0S2, EPRS1, GALC, FAM168B, PLK2, EHD1, CSAD, SLC13A3, CUL5, H2AC18, PBX1, SAA2-SAA4, CLEC7A, CD47, MBNL2, TCN1, CFAP96, WDPCP, ZNF460, CHST11, MIMS2, ATP11A, REV3L, AFAP1, RNF144A, GNAI2, SUN3, CCDC93, DUSP1, CASP8, TNFRSF9, ADGRA3, DOCK1, NOL6, KCTD12, HNRNPD, NEDD4L, NUP160, UNC5CL, EPS15L1, SH3BGRL, COL15A1, DDX60, RNASE4, XDH, WIPI1, ICAM1, DTNA, GPC6, PCMTD2, SLC16A9, GRINA, DAPP1, MOB1A, ZNF773, AJUBA, AXL, H2AC12, RBM12, PMM2, IL31RA, GDI1, RBM43, TNFAIP3, PNRC1, NUPR1, CCL20, IMPA2, B3GLCT, ACP5, CRBN, F3, CCNE2, SLC44A3, RGS4, SMN1, RAB7B, SMIM14, PDCD2L, IRF5, ARHGAP21, TMEM45A, PLK1, FSCN1, VAV3, GPC4, ANKRD1, PES1, DIP2C, LSM5, ATP6V0C, TBL1X, TMEM123, HACD2, IREB2, RAB15, CBX5, ZNF598, ASPH, CDV3, HOOK3, IL1RAP, H3C11, EHF, DGKE, PIR, NECTIN4, C3, PCDH7, RANBP17, UBR5, RPL31, BCKDHB, EGFR, CGNL1, HACE1, OSGIN1, YAF2, PCDHB2, NT5C2, LST1, MBOAT1, RNF19B, DENND5B, UBN2, YWHAE, SYNE2, WFDC2, POGLUT3, SRGN, C6orf58, SOX21, ZNF626, CCL26, SIAE, BAGE, PPP1R1C, LTB, ATL3, RAB6B, GLUL, EFHC2, AGFG1, RHEB, BIK, MICB, SLC40A1, DDX17, CREB5, H2BC9, AKR1B15, H3C3, NKX2-8, CASP6, CNOT3, HNRNPR, WNT7B, LSM11, RETREG2, STMP1, METTL9, GOLM2, SKAP2, RIMS2, IRAK2, RARA, RELB, PHLDB2, TNKS, SQLE, VPS13B, RASSF1, TM4SF18, ADAMTS9, SMIM29, PLEKHM3, CCNY, GOLGA7B, AKR1B10, LIMCH1, LAMC2, GPALPP1, MAP7D1, TSPAN6, ERBIN, HIKESHI, ZNF655, LCN2, ZIK1, NBL1, C19orf18, INSIG1, DDX6, NFKBIE, SERPINB4, TICAM1, ZNF33A, STEAP3, MYLIP, TPM4, CSNK1A1, JUN, ASL, MARVELD3, TIGAR, NOP2, MAP3K8, PDCD11, SAA1, VAPA, SOX4, ZNF493, CCDC124, PNPLA6, ZNF836, DDX3X, C2orf68, CXCL6, SRSF8, TAF1B, KBTBD7, RNF167, ALDH3B2, TCOF1, CXCL2, SAMTOR, MLLT3, HSPB8, PINX1, GNA15, AQP3, LFNG, DPM3, GPR107, TRIQK, DESI1, LONRF3, HHIPL2, RAP1A, SERPINE1, SLC12A6, CLPTM1, GNS, GTF2IRD2B, STYK1, SESN2, SAP30L, KMT2C, TNFAIP2, BBX, LAMB3, TUBA4A, ARL6IP1, CGB8, HS6ST2, ACSS1, SESTD1, CD83, C11orf86, H2AZ2, SRPRA, H6PD, CTSZ, ATXN2L, IMMP2L, MIB1, EDN1, PEA15, CEBPG, ZNF345, ADAMTS6, MARCHF6, GALNT15, C11orf71, HNMT, CYB5R2, VTI1B, RABL3, PROSER2, IL32, KIAA1143, NF2, SLC24A4, EDIL3, BICRAL, TESMIN, APOBEC3A, GALNT11, HIBCH, DDA1, ATG14, TIMP2, ZBTB8A, SPATS2L, MAFF, ULBP2, USP28, DHCR7, CCDC28A, PRR5, ATP9A, FOXP1, SERPINA3, FBXL17, THUMPD2, ADISSP, ATG5, CCND1, IDH1, XRN1, S100A9, PCID2, RPL22, ETNK1, H2AC19, NCF2, LCP1, RORC, AREG, ZNF117, ATP7A, PDCD1LG2, MYEOV, TGFB1, SUDS3, EVI2A, ABL2, DNAJC30, SMPX, BDNF, IFRD1, VPS13D, PARP4, GJB2, PPP1CB, SNX13, ZNF57, FCGR2A, ADGRF1, EGLN3, SELENOM, SLC3A2, DCAF7, FDFT1, ZNF554, ABCF2, TMEM62, PRG2, GAD1, NT5DC1, MAP7D2, MUC16, ARHGAP32, PLAC1, MKI67, ARSJ, FYN, SLC16A14, CBLB, ZNF135, UBE2D1, YY1, FILIP1L, EPG5, NOL4L, ACP3, ZNF721, THOC6, NAPA, MFSD8, MEF2C, SLCO4A1, S100A16, SMIM10, DOCK11, YPEL5, HMGA1, CGB5, BICD1, NAIP, VPS36, IFITM10, LAMP2, PTGER4, ABCG2, ARMC5, HADHA, SMARCB1, CREBL2, ZBED3, H2AC13, BACE1, BIRC3, MARF1, PSMF1, SLC6A6, HYCC1, IKZF2, SACK1A, FLNA, BDH2, MB21D2, HOXC4, EGR1, SLC25A19, LYAR, CUX1, S100A3, WDR43, TSC1, ARG2, PDLIM7, LEPR, DPY19L1, ZNF280D, ABHD5, RNMT, RUNX1, IGFN1, VWA5A, HELZ, SLC2A3, LYRM9, XAF1, TMTC2, FAM162A, ZKSCAN1, NOCT, PERP, GSPT1, RASAL2, RAB22A, H3C7, PBX2, CASP4, EPB41L1, TMEM59, KBTBD8, TBC1D9, GADD45A, H3C12, NDUFS2, GTF2I, MICOS10-NBL1, ZSCAN31, ASPHD2, INPP4B, HLA-DPB1, PTPRS, KREMEN1, PATJ, SPAG9, RIT1, ZNF582, CLIC3, IRX5, PHLDA1, ZNF267, RCOR3, FAM3C, SNAPC1, SOD2, SLC36A4, CTSO, NDUFS1, EEF1A2, HLA-G, TENT5B, MYL9, TRABD, ZDHHC17, MPP7, HBEGF, FYB1, APOBEC3A_B, NR3C1, BNC2, NREP, IL11, H3C6, FKTN, SPSB1, BROX, FOSL2, RAB26, RPL15, GADD45B, RHOBTB3, AKAP6, RAB27A, FBXO15, RANGAP1, ZDHHC20, SH2D2A, CCBE1, RBPMS, MARCHF4, ZYX, TMX4, LMO7, AP1B1, ELL2, CFB, SCARB1, ESCO1, MAVS, RIPK4, UBXN7, LETM2, AHNAK, CLEC2D, TCAIM, PCNX2, CYLD, RSRP1, NQO1, ITGA5, SHC1, TRIP10, FBXO11, MRTFB, CAMK2G, CDC42EP5, ESYT2, VKORC1L1, MAN1A1, OTUB2, IL13RA1, ZNF462, PDE5A, RAB7A, JMJD4, CSF1R, C6orf120, BNIP3L, GEMIN8, NUCKS1, ANAPC16, CXCL5, H2AC11, CPA4, IRF1, PPIF, ATRX, ID4, GSK3B, AFAP1L2, MGP, SUCLG2, SOS2, CORO1A, MFSD2A, HNRNPA3, UCK2, SOS1, H2AC15, MLEC, ENSA, UPP1, NSUN5, SPTAN1, KCTD18, BCL2A1, HADHB, ATXN1, JMY, DEPTOR, PLEKHS1, DPYD, CARD16, SPHK1, PLCXD2, PHC3, RAB40B, FZD5, LUC7L2, USP9X, CFL1, SERPINB3, CD164, CARS2, TMEM154, BRWD1, ZNF75D, ARLN, PIK3R3, CD70, KITLG, PXK, SLC7A11, KDM3B, RCAN1, GPER1, NAPEPLD, FOSL1, ZCCHC2, CLVS1, USP14, SLC38A2, SPOPL, ARHGAP42, ABCA1, RBM8A, LCK, ANXA1, NEBL, ITGB5, POLR3G, ZNF697, PC, THBS1, TPRA1, MYO6, EFHD2, ACD, SLPI, PPIA, PAIP2B, TRAF1, RAPH1, STC2, MSMO1, PDLIM4, SMC2, PLOD3, KLHDC9, SLC35F3, TMEM158, ZMYM2, GNG7, STX11, RPS6KA3, TMEM106B, RPS6KL1, METTL25, PER3, STK32A, CTSL, ACTN4, TASOR, FBXL16, CEBPD, SLITRK6, ARHGAP26, DDAH1, NIPSNAP3A, WSB1, DAAM1, ARMC8, CUL4B, PFDN2, EML1, STK17A, PPP2R5C, TP53INP1, CREB3L2, GABRE, PDRG1, MAP3K14, LANCL2, CEP68, SCNN1A, CNOT12, SYTL2, NKX2-1, BLOC1S6, SOCS1, ASH1L, RPS23, GTF2IRD2, SLC29A1, SYT7, SPIN1, ATP10A, GPRC5C, BAGE3, PPL, PEX13, EFNA5, CAPRIN1, CHI3L1, CBLC, UAP1, YPEL3, PPIL2, MGLL, CHMP1B, OPTN, WASF2, TGFBR1, STX17, CAPN1, BMP2, CD44, ACAT2, LPGAT1, ASB9, ZNF148, CNOT6L, MBTPS1, NFIB, MBD4, EZH2, WBP2, NDFIP1, SERPINA1, NEDD9, CPNE3, RIPOR1, KLHDC2, PELI1, CGB1, KLHL24, SH3RF2, ERP27, CARD8, RTKN, BCL2L1, TCF3, NIPSNAP2, WWC1, TRIM6-TRIM34, ZMIZ2, CGB7, UBXN11, ADPRM, DUSP4, VXN, IL24, BTBD7, ALDH3B1, IL4R, SAMD11, TRIM4, IL23A, H3-3A, SSPN, BANF1, PRDM1, H3-3B, RAB3IP, ATMIN, AP3B1, GPR176, MPZL1, SLC45A3, ZFP28, FUT1, PGAP1, GIPC1, MRPS6, PSME3, PCNA, CNN2, MT1M, BBS9, FN1, CARS1, PFN1, PMEPA1, EGR2, EMP3, RIPK2, ZYG11B, CCRL2, SUGCT, FUCA1, DRAP1, SQOR, ZNHIT6, RBL2, ATF5, PLSCR3, STAT5A, H3C1, RGL1, HKDC1, CBS, APPBP2, CHM, GLCCI1, TRAF3, HLA-DMB, TAP2, SLC4A4, HMGCS1, CCN2, DUSP5, HOXC6, MKLN1, KLF4, H3C2, TMEM132A, ATP2B4, SPINT1, CDK19, NFATC2, EZH1, HSDL1, H2AC16, JUNB, TGM2, C5orf24, YARS1, GSE1, FCHO2, TIA1, CHD4, SLC9B2, PLK3, KLHDC10, SRSF11, REEP5, FTH1, NALCN, NAV3, KDM3A, HDAC8, ACOX1, ZFR, RRP9, BAGE4, WNK1, CST6, CTNS, GSR, APEX2, RSAD2, CAST, SPARC, ETV4, CTSK, TXNIP, HLA-DRA, CPT1A, PLAU, LDAH, ST6GALNAC2, IRF3, IKBKE, NUAK2, NRG1, CAT, TAF6, ALCAM, GPATCH4, FSTL3, PPP4R4, SRM, H3C10, CD82, TM4SF19, IER3, XPO5, STOX1, TMT1A, SDSL, CCDC86, EFHD1, FBXW2, ARRDC3, RAP2C, CDKAL1, PLAT, RELA, MXD4, NFE2L3, CPD, LMCD1, SSR1, PROCR, SLC44A1, CDS1, CD14, GPNMB, NDRG4, CDKN1C, ASAH1, KRT7, SLC2A6, TPM1, CYP27C1, ICE2, CDC42EP1, TRIM13, ADD3, SYT1, TUFT1, ZBTB46, CPE, PRPF19, PXDC1, AARS1, DHFR, CBR4, OS9, PIGX, DAZAP2, HMGN2, SPAG4, LRG1, CASK, ELF2, MPZL2, APOBEC3B, GATM, EPHA2, IRF2BP2, CRABP2, NPLOC4, ARHGEF28, PANK1, EIF4EBP2, ANKRD10, PRR13, ZNF84, SBNO2, SPRR1B, IFITM1, PCMTD1, SLC5A3, USP43, AP2M1, POLI, MEX3B, H3C8, SKP2, FAM13A, MTDH, TRIM2, BPTF, GRK3, CRYBG3, IFT70A, CEP85, MISP, ZNF442, JUND, C21orf91, PDCD4, VTCN1, HMGB3, BAG2, PXN, KMT5B, EED, ZC3H6, SLC4A2, MEX3A, GPD2, HBP1, PAFAH1B1, FANCF, AKIP1, SLC12A7, PLRG1, CDH1, LZTFL1, TNRC6B, CCDC9B, MOCOS, KAT6B, CAPS, ABHD2, HYI, EXOC5, HNRNPU, HMGB1, METTL15, NR2C2, ARK2N, RAD1, FUBP1, PPP1R15A, MYC, CCL2, ACADM, C11orf24, CDKN1B, CXCL8, CXCL1, ANK3, INTS7, AEN, E2F4, TRPV3, RAET1L, TIPARP, H3C4, ATP2A2, ATXN3, KRTAP12-2, LIFR, C1orf116, SPIDR, HIPK2, TMEM171, RSBN1, SETD3, C11orf58, NKX3-1, ATAD3B, PRMT2, TRPV2, SLC9D1, ERAL1, CENPT, SLC1A5, BLTP1, CFI, CD274
Column: mmc2.xlsx-工作表1-Gene_Symbol
Caption: Supplementary Table 2List of 1297 DEGs

Genes (29): PPIF, LRRC61, CEP85, IGFN1, TMEM154, MGLL, WDR43, TIPARP, POLR3G, NFKBIE, TWIST1, CCBE1, SH2D2A, ABHD5, RPS6KL1, CYB5R2, RAB3IP, UPP1, NUAK2, DUSP5, MYEOV, SYT7, GAPDH, LST1, TNIP1, RIMS2, PLCXD2, HYI, PXK
Column: mmc4.docx-0-Gene
Caption: Supplementary Table 4Primers used in qRT-PCR and the expression abundance in TWIST1-OE H1975 cells

Genes (20): HYI, UPP1, TNIP1, CEP85, NFKBIE, SYT7, ABHD5, DUSP5, LST1, CYB5R2, PXK, MYEOV, POLR3G, TWIST1, PPIF, TMEM154, NUAK2, CCBE1, RPS6KL1, RIMS2
Column: mmc1.docx-0-Gene_Symbols
Caption: Supplementary Table 1Sequences of interfering targets

Paper: PMC6711891
